Paper: PMC7378055 (part 3 of 3)
Gene lists read by software from the paper's tables and supplementary files (Rummagene). Names were converted to human gene symbols, whatever the organism studied; row order is not kept.

Column: 41598_2020_69290_MOESM3_ESM.xlsx-EO-PCa_downregulated-TGF-beta_signaling_pathway
Caption: Database (MSigDB)24 and the list of DEGs detected by Ding et al. (Supplementary file **3**)  Supplementary information 3
Genes (25): ACVR2B, BMP8A, BMPR2, CREBBP, E2F5, EP300, FST, ID2, ID3, INHBA, MAPK1, MYC, NODAL, PPP2CA, RHOA, SMAD1, SMAD2, SMAD4, SMAD5, SP1, TGFBR1, TGFBR2, THBS1, THBS2, TNF

Column: 41598_2020_69290_MOESM3_ESM.xlsx-EO-PCa_downregulated-Wnt_signaling_pathway
Caption: Database (MSigDB)24 and the list of DEGs detected by Ding et al. (Supplementary file **3**)  Supplementary information 3
Genes (37): APC, BTRC, CCND1, CREBBP, CSNK1A1, CSNK1E, CTBP1, DKK1, EP300, FZD1, FZD2, FZD3, FZD5, FZD6, GSK3B, JUN, LRP6, MYC, NFAT5, NFATC2, NLK, PPARD, PPP2CA, PPP2R5C, PPP2R5E, PRICKLE1, PRKCB, PRKX, RAC1, RHOA, SIAH1, SMAD4, TCF7L2, VANGL1, WNT10A, WNT4, WNT7B

Column: 41598_2020_69290_MOESM3_ESM.xlsx-EO-PCa_downregulated-Melanogenesis
Caption: Database (MSigDB)24 and the list of DEGs detected by Ding et al. (Supplementary file **3**)  Supplementary information 3
Genes (28): ADCY9, CALM1, CALM2, CREB1, CREBBP, EDN1, EP300, FZD1, FZD2, FZD3, FZD5, FZD6, GNAI3, GNAQ, GNAS, GSK3B, KRAS, MAP2K2, MAPK1, MITF, NRAS, POMC, PRKCB, PRKX, TCF7L2, WNT10A, WNT4, WNT7B

Column: 41598_2020_69290_MOESM3_ESM.xlsx-EO-PCa_downregulated-Bacterial_invasion_of_epithelial_cells
Caption: Database (MSigDB)24 and the list of DEGs detected by Ding et al. (Supplementary file **3**)  Supplementary information 3
Genes (18): ACTG1, ARPC2, ARPC5, BCAR1, CDC42, CDH1, CRK, CRKL, CTTN, DOCK1, ITGA5, MET, PIK3R2, RAC1, RHOA, SRC, WASF1, WASL

Column: 41598_2020_69290_MOESM3_ESM.xlsx-EO-PCa_downregulated-Gap_junction
Caption: Database (MSigDB)24 and the list of DEGs detected by Ding et al. (Supplementary file **3**)  Supplementary information 3
Genes (25): ADCY9, CDK1, GJA1, GJD2, GNA11, GNAI3, GNAQ, GNAS, GRB2, ITPR2, KRAS, LPAR1, MAP2K2, MAP3K2, MAPK1, NRAS, PDGFA, PDGFB, PDGFRA, PDGFRB, PRKCB, PRKX, SRC, TUBB, TUBB2A

Column: 41598_2020_69290_MOESM3_ESM.xlsx-EO-PCa_downregulated-B_cell_receptor_signaling_pathway
Caption: Database (MSigDB)24 and the list of DEGs detected by Ding et al. (Supplementary file **3**)  Supplementary information 3
Genes (22): AKT1, AKT2, AKT3, FOS, GRB2, GSK3B, IKBKG, INPPL1, JUN, KRAS, LYN, MAP2K2, MAPK1, NFAT5, NFATC2, NFKB1, NRAS, PIK3R2, PRKCB, RAC1, VAV2, VAV3

Column: 41598_2020_69290_MOESM3_ESM.xlsx-EO-PCa_downregulated-Fc_epsilon_RI_signaling_pathway
Caption: Database (MSigDB)24 and the list of DEGs detected by Ding et al. (Supplementary file **3**)  Supplementary information 3
Genes (22): AKT1, AKT2, AKT3, GRB2, KRAS, LYN, MAP2K2, MAP2K4, MAPK1, MAPK14, NRAS, PIK3R2, PLA2G12A, PLA2G2C, PLCG1, PRKCB, PRKCD, PRKCE, RAC1, TNF, VAV2, VAV3

Column: 41598_2020_69290_MOESM3_ESM.xlsx-EO-PCa_downregulated-Progesterone-mediated_oocyte_maturation
Caption: Database (MSigDB)24 and the list of DEGs detected by Ding et al. (Supplementary file **3**)  Supplementary information 3
Genes (23): ADCY9, AKT1, AKT2, AKT3, BUB1, CDC25B, CDC27, CDK1, GNAI3, HSP90AA1, IGF1, IGF1R, KRAS, MAD1L1, MAD2L2, MAPK1, MAPK14, PDE3A, PIK3R2, PLK1, PRKX, RPS6KA3, RPS6KA6

Column: 41598_2020_69290_MOESM3_ESM.xlsx-EO-PCa_downregulated-Small_cell_lung_cancer
Caption: Database (MSigDB)24 and the list of DEGs detected by Ding et al. (Supplementary file **3**)  Supplementary information 3
Genes (23): AKT1, AKT2, AKT3, BCL2L1, CCND1, CDK6, E2F1, E2F2, E2F3, IKBKG, ITGA2, LAMC1, MYC, NFKB1, PIAS2, PIAS4, PIK3R2, PTEN, RB1, TRAF1, TRAF3, TRAF6, XIAP

Column: 41598_2020_69290_MOESM3_ESM.xlsx-EO-PCa_downregulated-mTOR_signaling_pathway
Caption: Database (MSigDB)24 and the list of DEGs detected by Ding et al. (Supplementary file **3**)  Supplementary information 3
Genes (15): AKT1, AKT2, AKT3, EIF4B, HIF1A, IGF1, MAPK1, MTOR, PDPK1, PIK3R2, PRKAA1, RPS6KA3, RPS6KA6, STK11, VEGFA

Column: 41598_2020_69290_MOESM3_ESM.xlsx-EO-PCa_downregulated-Focal_adhesion
Caption: Database (MSigDB)24 and the list of DEGs detected by Ding et al. (Supplementary file **3**)  Supplementary information 3
Genes (47): ACTG1, ACTN4, AKT1, AKT2, AKT3, BCAR1, BCL2, CAV1, CCND1, CDC42, COL1A1, CRK, CRKL, DOCK1, ERBB2, FLNA, GRB2, GSK3B, IBSP, IGF1, IGF1R, ITGA2, ITGA5, JUN, LAMC1, MAPK1, MET, PAK2, PAK5, PDGFA, PDGFB, PDGFRA, PDGFRB, PDPK1, PIK3R2, PRKCB, PTEN, RAC1, RAP1A, RHOA, SRC, THBS1, THBS2, VAV2, VAV3, VEGFA, XIAP

Column: 41598_2020_69290_MOESM3_ESM.xlsx-EO-PCa_downregulated-Epstein-Barr_virus_infection
Caption: Database (MSigDB)24 and the list of DEGs detected by Ding et al. (Supplementary file **3**)  Supplementary information 3
Genes (25): AKT1, AKT2, AKT3, CDKN1A, CREBBP, EP300, GSK3B, GTF2E1, IKBKG, IL10RB, JUN, LYN, MAP2K4, MAPK14, MDM2, MYC, NFKB1, PIK3R2, PLCG1, PTMA, RB1, SND1, TRAF1, TRAF3, TRAF6

Column: 41598_2020_69290_MOESM3_ESM.xlsx-EO-PCa_downregulated-RNA_degradation
Caption: Database (MSigDB)24 and the list of DEGs detected by Ding et al. (Supplementary file **3**)  Supplementary information 3
Genes (18): BTG1, BTG2, BTG3, CNOT6L, DCP1A, DCP2, DDX6, DIS3, EDC3, EXOSC5, EXOSC6, LSM3, LSM4, LSM8, PABPC1, PABPC3, PAN2, TOB1

Column: 41598_2020_69290_MOESM3_ESM.xlsx-EO-PCa_downregulated-Viral_myocarditis
Caption: Database (MSigDB)24 and the list of DEGs detected by Ding et al. (Supplementary file **3**)  Supplementary information 3
Genes (10): ABL1, ABL2, ACTG1, BID, CASP3, CAV1, CD40, DMD, ICAM1, RAC1

Column: 41598_2020_69290_MOESM3_ESM.xlsx-EO-PCa_downregulated-Shigellosis
Caption: Database (MSigDB)24 and the list of DEGs detected by Ding et al. (Supplementary file **3**)  Supplementary information 3
Genes (15): ACTG1, ARPC2, ARPC5, BTRC, CDC42, DOCK1, IKBKG, MAPK1, MAPK14, NFKB1, PFN1, RAC1, UBE2D2, WASF1, WASL

Column: 41598_2020_69290_MOESM3_ESM.xlsx-EO-PCa_downregulated-Tight_junction
Caption: Database (MSigDB)24 and the list of DEGs detected by Ding et al. (Supplementary file **3**)  Supplementary information 3
Genes (30): ACTG1, ACTN4, AKT1, AKT2, AKT3, CDC42, CLDN1, CLDN19, CLDN4, CTTN, EPB41L1, F11R, KRAS, LLGL2, MAGI3, MYH2, MYH9, NRAS, PARD3, PARD6B, PPP2CA, PPP2R2A, PRKCB, PRKCD, PRKCE, PTEN, RHOA, RRAS, RRAS2, TJP3

Column: 41598_2020_69290_MOESM3_ESM.xlsx-EO-PCa_downregulated-Dorso-ventral_axis_formation
Caption: Database (MSigDB)24 and the list of DEGs detected by Ding et al. (Supplementary file **3**)  Supplementary information 3
Genes (6): ETS1, ETS2, ETV6, GRB2, KRAS, MAPK1

Column: 41598_2020_69290_MOESM3_ESM.xlsx-EO-PCa_downregulated-Endocytosis
Caption: Database (MSigDB)24 and the list of DEGs detected by Ding et al. (Supplementary file **3**)  Supplementary information 3
Genes (26): ARRB2, CHMP3, CHMP4B, CXCR4, DAB2, EPN2, ERBB3, GRK1, IGF1R, LDLR, MDM2, MET, MVB12B, PDGFRA, RAB11B, RAB11FIP1, RAB11FIP3, RAB4A, RAB5B, RAB5C, RET, SH3GLB1, TRAF6, VPS37A, VPS4B, VTA1

Column: 41598_2020_69290_MOESM3_ESM.xlsx-EO-PCa_downregulated-Chemokine_signaling_pathway
Caption: Database (MSigDB)24 and the list of DEGs detected by Ding et al. (Supplementary file **3**)  Supplementary information 3
Genes (43): ADCY9, AKT1, AKT2, AKT3, ARRB2, BCAR1, CCR4, CCR6, CDC42, CRK, CRKL, CXCL12, CXCR4, FOXO3, GNAI3, GNB4, GRB2, GRK1, GSK3A, GSK3B, IKBKG, KRAS, LYN, MAPK1, NCF1, NFKB1, NRAS, PARD3, PIK3R2, PRKCB, PRKCD, PRKX, RAC1, RAP1A, RHOA, SRC, STAT1, STAT2, TIAM1, TIAM2, VAV2, VAV3, WASL

Column: 41598_2020_69290_MOESM3_ESM.xlsx-LO-PCa_upregulated-Cell_cycle
Caption: Database (MSigDB)24 and the list of DEGs detected by Ding et al. (Supplementary file **3**)  Supplementary information 3
Genes (51): ANAPC7, BUB3, CCNB1, CCND1, CCND2, CCND3, CCNE2, CDC14B, CDC27, CDC6, CDC7, CDK4, CDK6, CDKN1A, CDKN1B, CDKN2A, CDKN2B, CHEK2, CREBBP, DBF4, E2F3, E2F4, EP300, ESPL1, GADD45A, GSK3B, HDAC1, MCM2, MCM3, MCM4, MDM2, MYC, ORC6, PCNA, RAD21, RBL1, RBL2, SFN, SKP1, SKP2, SMAD4, SMC1A, SMC3, STAG2, TFDP2, TGFB2, TP53, YWHAE, YWHAG, YWHAH, YWHAZ

Column: 41598_2020_69290_MOESM3_ESM.xlsx-LO-PCa_upregulated-Prostate_cancer
Caption: Database (MSigDB)24 and the list of DEGs detected by Ding et al. (Supplementary file **3**)  Supplementary information 3
Genes (37): AKT2, AR, BCL2, CCND1, CCNE2, CDKN1A, CDKN1B, CREB1, CREB3, CREB3L2, CREB5, CREBBP, CTNNB1, E2F3, EP300, ERBB2, FGFR1, FOXO1, GSK3B, HRAS, HSP90AA1, HSP90AB1, HSP90B1, IGF1, IGF1R, KRAS, MAPK3, MDM2, NRAS, PDGFC, PDPK1, PIK3CA, PIK3CD, PTEN, RELA, TCF7L2, TP53

Column: 41598_2020_69290_MOESM3_ESM.xlsx-LO-PCa_upregulated-p53_signaling_pathway
Caption: Database (MSigDB)24 and the list of DEGs detected by Ding et al. (Supplementary file **3**)  Supplementary information 3
Genes (30): APAF1, BBC3, CASP3, CCNB1, CCND1, CCND2, CCND3, CCNE2, CCNG1, CDK4, CDK6, CDKN1A, CDKN2A, CHEK2, CYCS, GADD45A, IGF1, IGFBP3, MDM2, MDM4, PMAIP1, PPM1D, PTEN, SESN1, SESN2, SESN3, SFN, STEAP3, THBS1, TP53

Column: 41598_2020_69290_MOESM3_ESM.xlsx-LO-PCa_upregulated-Adherens_junction
Caption: Database (MSigDB)24 and the list of DEGs detected by Ding et al. (Supplementary file **3**)  Supplementary information 3
Genes (29): ACTB, ACTG1, ACTN1, ACTN4, CDC42, CSNK2A1, CTNNA1, CTNNA3, CTNNB1, CTNND1, ERBB2, FGFR1, IGF1R, MAPK3, NECTIN1, PTPN1, PTPRF, PTPRJ, PTPRM, RAC3, RHOA, SMAD4, SNAI1, SNAI2, TCF7L2, TJP1, WASF2, WASL, YES1

Column: 41598_2020_69290_MOESM3_ESM.xlsx-LO-PCa_upregulated-Protein_processing_in_endoplasmic_reticulum
Caption: Database (MSigDB)24 and the list of DEGs detected by Ding et al. (Supplementary file **3**)  Supplementary information 3
Genes (44): AMFR, BAK1, BCL2, CKAP4, DDIT3, DNAJA2, DNAJB12, DNAJC10, DNAJC3, EIF2AK2, EIF2S1, ERO1A, HERPUD1, HSPA1B, HSPA2, HSPA8, HYOU1, MAP3K5, MOGS, NFE2L2, NSFL1C, P4HB, RAD23A, RNF185, RPN1, RPN2, SAR1A, SEC23A, SEC24A, SEC24C, SEC31B, SEC61A1, SEC61A2, SIL1, SKP1, SSR1, SSR2, SSR3, SVIP, SYVN1, UBE2D3, UBE2D4, UBE2G1, UBE2G2

Column: 41598_2020_69290_MOESM3_ESM.xlsx-LO-PCa_upregulated-Lysine_degradation
Caption: Database (MSigDB)24 and the list of DEGs detected by Ding et al. (Supplementary file **3**)  Supplementary information 3
Genes (20): ALDH1B1, ALDH2, ASH1L, DLST, DOT1L, EHMT1, EHMT2, HADHA, KMT2B, KMT2C, KMT2D, KMT5A, KMT5B, NSD1, NSD2, NSD3, PLOD2, SETD1B, SETD7, SUV39H1

Column: 41598_2020_69290_MOESM3_ESM.xlsx-LO-PCa_upregulated-RNA_transport
Caption: Database (MSigDB)24 and the list of DEGs detected by Ding et al. (Supplementary file **3**)  Supplementary information 3
Genes (41): ACIN1, ALYREF, CASC3, EEF1A1, EEF1A2, EIF1, EIF2B3, EIF2S1, EIF2S3, EIF3B, EIF3C, EIF3D, EIF4A1, EIF4G1, EIF4G3, EIF5, FXR1, GEMIN2, GEMIN4, KPNB1, MAGOH, NUP43, NUP54, NUP58, NUP62, NUP98, NXF1, NXT2, PABPC4, PAIP1, PHAX, RAN, RANBP2, RANGAP1, RBM8A, RNPS1, SEH1L, SENP2, SUMO1, SUMO2, THOC5

Column: 41598_2020_69290_MOESM3_ESM.xlsx-LO-PCa_upregulated-Neurotrophin_signaling_pathway
Caption: Database (MSigDB)24 and the list of DEGs detected by Ding et al. (Supplementary file **3**)  Supplementary information 3
Genes (40): AKT2, ARHGDIA, BDNF, CALML3, CAMK2A, CDC42, CRK, CRKL, FOXO3, FRS2, GSK3B, HRAS, IRAK2, IRAK3, IRAK4, IRS4, KRAS, MAGED1, MAP3K3, MAP3K5, MAPK3, MAPKAPK2, NGFR, NRAS, NTRK3, PDK1, PIK3CA, PIK3CD, PRKCD, RAPGEF1, RELA, RHOA, RPS6KA4, RPS6KA5, SH2B3, TP53, YWHAE, YWHAG, YWHAH, YWHAZ

Column: 41598_2020_69290_MOESM3_ESM.xlsx-LO-PCa_upregulated-Bacterial_invasion_of_epithelial_cells
Caption: Database (MSigDB)24 and the list of DEGs detected by Ding et al. (Supplementary file **3**)  Supplementary information 3
Genes (22): ACTB, ACTG1, ARPC1B, ARPC5L, CDC42, CRK, CRKL, CTNNA1, CTNNA3, CTNNB1, CTTN, DNM1, DNM1L, DNM2, FN1, ILK, ITGB1, PIK3CA, PIK3CD, RHOA, WASF2, WASL

Column: 41598_2020_69290_MOESM3_ESM.xlsx-LO-PCa_upregulated-Pathways_in_cancer
Caption: Database (MSigDB)24 and the list of DEGs detected by Ding et al. (Supplementary file **3**)  Supplementary information 3
Genes (86): AKT2, APPL1, AR, BCL2, BIRC3, CASP3, CCDC6, CCND1, CCNE2, CDC42, CDK4, CDK6, CDKN1A, CDKN1B, CDKN2A, CDKN2B, COL4A2, CREBBP, CRK, CRKL, CTNNB1, CYCS, DVL3, E2F3, EP300, ERBB2, FASLG, FGF19, FGF2, FGF9, FGFR1, FN1, FOXO1, FZD4, FZD6, FZD8, GSK3B, HDAC1, HRAS, HSP90AA1, HSP90AB1, HSP90B1, IGF1, IGF1R, ITGA6, ITGAV, ITGB1, JUP, KRAS, LAMC1, MAPK3, MDM2, MYC, NRAS, PIK3CA, PIK3CD, PLD1, PRKCA, PTEN, RAC3, RALBP1, RALGDS, RARA, RELA, RHOA, RUNX1, RUNX1T1, SKP2, SMAD4, STAT1, STAT3, STAT5B, STK4, TCF7L2, TGFB2, TP53, TPM3, TPR, TRAF1, TRAF3, TRAF4, VHL, WNT2B, WNT9B, XIAP, ZBTB16

Column: 41598_2020_69290_MOESM3_ESM.xlsx-LO-PCa_downregulated-Pathways_in_cancer
Caption: Database (MSigDB)24 and the list of DEGs detected by Ding et al. (Supplementary file **3**)  Supplementary information 3
Genes (69): AKT1, AKT2, AKT3, AR, BCL2, BCL2L1, BIRC5, CASP3, CCDC6, CCND1, CDC42, CDK6, CDKN1B, CRK, CRKL, E2F1, E2F2, E2F3, EGLN1, EGLN2, EGLN3, ERBB2, ETS1, FGF2, FOXO1, FZD1, FZD2, FZD3, FZD6, GLI2, GRB2, GSK3B, HSP90AA1, IGF1R, ITGA2, KRAS, LAMC1, LEF1, MAP2K2, MDM2, MET, MMP2, MTOR, MYC, NFKB1, NRAS, PDGFA, PDGFB, PDGFRB, PIAS4, PPARD, PRKCB, PTEN, RAC1, RET, RHOA, SMAD2, SMAD4, STAT1, SUFU, TGFA, TGFBR1, TPR, TRAF6, VEGFA, WNT10A, WNT7B, XIAP, ZBTB16

Column: 41598_2020_69290_MOESM3_ESM.xlsx-LO-PCa_downregulated-Prostate_cancer
Caption: Database (MSigDB)24 and the list of DEGs detected by Ding et al. (Supplementary file **3**)  Supplementary information 3
Genes (29): AKT1, AKT2, AKT3, AR, BCL2, CCND1, CDKN1B, CREB1, E2F1, E2F2, E2F3, ERBB2, FOXO1, GRB2, GSK3B, HSP90AA1, IGF1R, KRAS, LEF1, MAP2K2, MDM2, MTOR, NFKB1, NRAS, PDGFA, PDGFB, PDGFRB, PTEN, TGFA

Column: 41598_2020_69290_MOESM3_ESM.xlsx-LO-PCa_downregulated-Glioma
Caption: Database (MSigDB)24 and the list of DEGs detected by Ding et al. (Supplementary file **3**)  Supplementary information 3
Genes (21): AKT1, AKT2, AKT3, CCND1, CDK6, E2F1, E2F2, E2F3, GRB2, IGF1R, KRAS, MAP2K2, MDM2, MTOR, NRAS, PDGFA, PDGFB, PDGFRB, PRKCB, PTEN, TGFA

Column: 41598_2020_69290_MOESM3_ESM.xlsx-LO-PCa_downregulated-Adherens_junction
Caption: Database (MSigDB)24 and the list of DEGs detected by Ding et al. (Supplementary file **3**)  Supplementary information 3
Genes (21): ACP1, CDC42, CDH1, CTNND1, ERBB2, IGF1R, LEF1, MET, NLK, PTPRJ, PTPRM, RAC1, RHOA, SMAD2, SMAD4, SRC, TGFBR1, WASF1, WASF3, WASL, YES1

Column: 41598_2020_69290_MOESM3_ESM.xlsx-LO-PCa_downregulated-HTLV-I_infection
Caption: Database (MSigDB)24 and the list of DEGs detected by Ding et al. (Supplementary file **3**)  Supplementary information 3
Genes (41): AKT1, AKT2, AKT3, APC, CCND1, CD40, CDC27, CHEK2, CREB1, CRTC3, E2F1, E2F2, E2F3, ETS1, ETS2, FZD1, FZD2, FZD3, FZD6, GSK3B, HLA-A, ICAM1, KRAS, MAP3K1, NFAT5, NFATC2, NFKB1, NRAS, PDGFA, PDGFB, PDGFRB, PRKX, RRAS2, SMAD2, SMAD4, TBPL2, TGFBR1, TNF, TNFRSF13C, WNT10A, WNT7B

Column: 41598_2020_69290_MOESM3_ESM.xlsx-LO-PCa_downregulated-Chronic_myeloid_leukemia
Caption: Database (MSigDB)24 and the list of DEGs detected by Ding et al. (Supplementary file **3**)  Supplementary information 3
Genes (21): AKT1, AKT2, AKT3, BCL2L1, CCND1, CDK6, CDKN1B, CRK, CRKL, E2F1, E2F2, E2F3, GRB2, KRAS, MAP2K2, MDM2, MYC, NFKB1, NRAS, SMAD4, TGFBR1

Column: 41598_2020_69290_MOESM3_ESM.xlsx-LO-PCa_downregulated-Pancreatic_cancer
Caption: Database (MSigDB)24 and the list of DEGs detected by Ding et al. (Supplementary file **3**)  Supplementary information 3
Genes (20): AKT1, AKT2, AKT3, BCL2L1, CCND1, CDC42, CDK6, E2F1, E2F2, E2F3, ERBB2, KRAS, NFKB1, RAC1, SMAD2, SMAD4, STAT1, TGFA, TGFBR1, VEGFA

Column: 41598_2020_69290_MOESM3_ESM.xlsx-LO-PCa_downregulated-Colorectal_cancer
Caption: Database (MSigDB)24 and the list of DEGs detected by Ding et al. (Supplementary file **3**)  Supplementary information 3
Genes (16): AKT1, AKT2, AKT3, BCL2, BIRC5, CASP3, CCND1, GSK3B, KRAS, LEF1, MYC, RAC1, RHOA, SMAD2, SMAD4, TGFBR1

Column: 41598_2020_69290_MOESM3_ESM.xlsx-LO-PCa_downregulated-Renal_cell_carcinoma
Caption: Database (MSigDB)24 and the list of DEGs detected by Ding et al. (Supplementary file **3**)  Supplementary information 3
Genes (18): AKT1, AKT2, AKT3, CDC42, CRK, CRKL, EGLN1, EGLN2, EGLN3, ETS1, GRB2, MAP2K2, MET, PAK2, PDGFB, RAC1, TGFA, VEGFA

Column: 41598_2020_69290_MOESM3_ESM.xlsx-LO-PCa_downregulated-Non-small_cell_lung_cancer
Caption: Database (MSigDB)24 and the list of DEGs detected by Ding et al. (Supplementary file **3**)  Supplementary information 3
Genes (16): AKT1, AKT2, AKT3, CCND1, CDK6, E2F1, E2F2, E2F3, ERBB2, FOXO3, GRB2, KRAS, MAP2K2, NRAS, PRKCB, TGFA

Column: 41598_2020_69290_MOESM3_ESM.xlsx-LO-PCa_downregulated-Regulation_of_actin_cytoskeleton
Caption: Database (MSigDB)24 and the list of DEGs detected by Ding et al. (Supplementary file **3**)  Supplementary information 3
Genes (36): APC, ARHGEF7, ARPC5, BCAR1, CDC42, CFL1, CHRM3, CRK, CRKL, DOCK1, ENAH, EZR, GNA13, ITGA2, ITGA5, ITGA9, KRAS, MAP2K2, NRAS, PAK2, PDGFRB, PFN1, PIKFYVE, PIP5K1A, PPP1CB, RAC1, RDX, RHOA, RRAS2, SRC, SSH2, TIAM1, TMSB4X, VAV2, WASF1, WASL

Column: 41598_2020_69290_MOESM3_ESM.xlsx-LO-PCa_downregulated-Neurotrophin_signaling_pathway
Caption: Database (MSigDB)24 and the list of DEGs detected by Ding et al. (Supplementary file **3**)  Supplementary information 3
Genes (27): AKT1, AKT2, AKT3, ARHGDIA, CDC42, CRK, CRKL, FOXO3, FRS2, GRB2, GSK3B, IRS1, KRAS, MAP2K2, MAP3K1, MAPK14, NFKB1, NRAS, NTRK3, RAC1, RHOA, SH2B3, TP73, TRAF6, YWHAE, YWHAH, YWHAZ

Column: 41598_2020_69290_MOESM3_ESM.xlsx-LO-PCa_downregulated-Jak-STAT_signaling_pathway
Caption: Database (MSigDB)24 and the list of DEGs detected by Ding et al. (Supplementary file **3**)  Supplementary information 3
Genes (23): AKT1, AKT2, AKT3, BCL2L1, CCND1, GRB2, IFNLR1, IL20RB, IL5RA, LIFR, MPL, MYC, PIAS4, PRLR, SOCS3, SOCS5, SPRED1, SPRED2, SPRY1, SPRY3, SPRY4, STAT1, STAT6

Column: 41598_2020_69290_MOESM3_ESM.xlsx-LO-PCa_downregulated-Melanoma
Caption: Database (MSigDB)24 and the list of DEGs detected by Ding et al. (Supplementary file **3**)  Supplementary information 3
Genes (18): AKT1, AKT2, AKT3, CCND1, CDK6, E2F1, E2F2, E2F3, FGF2, IGF1R, KRAS, MAP2K2, MDM2, MET, NRAS, PDGFA, PDGFB, PDGFRB

Column: 41598_2020_69290_MOESM3_ESM.xlsx-LO-PCa_downregulated-Focal_adhesion
Caption: Database (MSigDB)24 and the list of DEGs detected by Ding et al. (Supplementary file **3**)  Supplementary information 3
Genes (37): AKT1, AKT2, AKT3, BCAR1, BCL2, CAV1, CCND1, CDC42, CRK, CRKL, DOCK1, ERBB2, FLNA, GRB2, GSK3B, IBSP, IGF1R, ITGA2, ITGA5, ITGA9, LAMC1, MET, PAK2, PDGFA, PDGFB, PDGFRB, PPP1CB, PRKCB, PTEN, RAC1, RHOA, SRC, THBS2, TNR, VAV2, VEGFA, XIAP

Column: 41598_2020_69290_MOESM3_ESM.xlsx-LO-PCa_downregulated-Wnt_signaling_pathway
Caption: Database (MSigDB)24 and the list of DEGs detected by Ding et al. (Supplementary file **3**)  Supplementary information 3
Genes (29): APC, CCND1, CSNK1A1, DKK1, FZD1, FZD2, FZD3, FZD6, GSK3B, LEF1, LRP6, MYC, NFAT5, NFATC2, NLK, PPARD, PPP2CA, PPP2R5C, PPP2R5E, PRICKLE1, PRKCB, PRKX, RAC1, RHOA, SIAH1, SMAD4, VANGL1, WNT10A, WNT7B

Column: 41598_2020_69290_MOESM3_ESM.xlsx-LO-PCa_downregulated-ErbB_signaling_pathway
Caption: Database (MSigDB)24 and the list of DEGs detected by Ding et al. (Supplementary file **3**)  Supplementary information 3
Genes (20): AKT1, AKT2, AKT3, CDKN1B, CRK, CRKL, ERBB2, ERBB3, GRB2, GSK3B, KRAS, MAP2K2, MTOR, MYC, NCK2, NRAS, PAK2, PRKCB, SRC, TGFA

Column: 41598_2020_69290_MOESM3_ESM.xlsx-LO-PCa_downregulated-p53_signaling_pathway
Caption: Database (MSigDB)24 and the list of DEGs detected by Ding et al. (Supplementary file **3**)  Supplementary information 3
Genes (17): CASP3, CCND1, CDK1, CDK6, CHEK2, MDM2, MDM4, PERP, PMAIP1, PTEN, SERPINE1, SESN2, SESN3, SFN, SIAH1, TP73, ZMAT3

Column: 41598_2020_69290_MOESM3_ESM.xlsx-LO-PCa_downregulated-Endometrial_cancer
Caption: Database (MSigDB)24 and the list of DEGs detected by Ding et al. (Supplementary file **3**)  Supplementary information 3
Genes (13): AKT1, AKT2, AKT3, APC, CCND1, FOXO3, GRB2, GSK3B, KRAS, LEF1, MAP2K2, MYC, NRAS

Column: 41598_2020_69290_MOESM3_ESM.xlsx-LO-PCa_downregulated-Thyroid_cancer
Caption: Database (MSigDB)24 and the list of DEGs detected by Ding et al. (Supplementary file **3**)  Supplementary information 3
Genes (10): CCDC6, CCND1, CDH1, KRAS, LEF1, MAP2K2, MYC, NRAS, RET, TPR

Column: 41598_2020_69290_MOESM3_ESM.xlsx-LO-PCa_downregulated-MAPK_signaling_pathway
Caption: Database (MSigDB)24 and the list of DEGs detected by Ding et al. (Supplementary file **3**)  Supplementary information 3
Genes (44): AKT1, AKT2, AKT3, CACNA2D4, CACNB2, CACNG2, CACNG7, CACNG8, CASP3, CDC42, CRK, CRKL, FGF2, FLNA, GRB2, HSPA8, KRAS, LAMTOR3, MAP2K2, MAP3K1, MAP3K2, MAP3K8, MAP4K4, MAPK14, MEF2C, MYC, NFATC2, NFKB1, NLK, NRAS, PAK2, PDGFA, PDGFB, PDGFRB, PLA2G2C, PRKCB, PRKX, RAC1, RASA1, RRAS2, STMN1, TGFBR1, TNF, TRAF6

Column: 41598_2020_69290_MOESM3_ESM.xlsx-LO-PCa_downregulated-Fc_gamma_R-mediated_phagocytosis
Caption: Database (MSigDB)24 and the list of DEGs detected by Ding et al. (Supplementary file **3**)  Supplementary information 3
Genes (21): AKT1, AKT2, AKT3, ARF6, ARPC5, CDC42, CFL1, CRK, CRKL, INPPL1, LYN, MARCKS, PIP5K1A, PLPP3, PRKCB, PRKCE, RAC1, VAV2, WASF1, WASF3, WASL

Column: 41598_2020_69290_MOESM3_ESM.xlsx-LO-PCa_downregulated-Small_cell_lung_cancer
Caption: Database (MSigDB)24 and the list of DEGs detected by Ding et al. (Supplementary file **3**)  Supplementary information 3
Genes (18): AKT1, AKT2, AKT3, BCL2L1, CCND1, CDK6, CDKN1B, E2F1, E2F2, E2F3, ITGA2, LAMC1, MYC, NFKB1, PIAS4, PTEN, TRAF6, XIAP

Column: 41598_2020_69290_MOESM3_ESM.xlsx-LO-PCa_downregulated-Bacterial_invasion_of_epithelial_cells
Caption: Database (MSigDB)24 and the list of DEGs detected by Ding et al. (Supplementary file **3**)  Supplementary information 3
Genes (14): ARPC5, BCAR1, CDC42, CDH1, CRK, CRKL, DOCK1, ITGA5, MET, RAC1, RHOA, SRC, WASF1, WASL

Column: 41598_2020_69290_MOESM3_ESM.xlsx-LO-PCa_downregulated-Acute_myeloid_leukemia
Caption: Database (MSigDB)24 and the list of DEGs detected by Ding et al. (Supplementary file **3**)  Supplementary information 3
Genes (14): AKT1, AKT2, AKT3, CCND1, GRB2, KRAS, LEF1, MAP2K2, MTOR, MYC, NFKB1, NRAS, PPARD, ZBTB16

Column: 41598_2020_69290_MOESM3_ESM.xlsx-LO-PCa_downregulated-Bladder_cancer
Caption: Database (MSigDB)24 and the list of DEGs detected by Ding et al. (Supplementary file **3**)  Supplementary information 3
Genes (9): CCND1, E2F1, E2F2, E2F3, ERBB2, KRAS, MAP2K2, MDM2, NRAS

Column: 41598_2020_69290_MOESM3_ESM.xlsx-LO-PCa_downregulated-Cell_cycle
Caption: Database (MSigDB)24 and the list of DEGs detected by Ding et al. (Supplementary file **3**)  Supplementary information 3
Genes (23): BUB1, CCND1, CDC14B, CDC27, CDK1, CDK6, CDKN1B, CHEK2, E2F1, E2F2, E2F3, E2F5, GSK3B, MAD2L2, MCM2, MDM2, MYC, SFN, SMAD2, SMAD4, YWHAE, YWHAH, YWHAZ

Column: 41598_2020_69290_MOESM3_ESM.xlsx-LO-PCa_downregulated-Axon_guidance
Caption: Database (MSigDB)24 and the list of DEGs detected by Ding et al. (Supplementary file **3**)  Supplementary information 3
Genes (22): CDC42, CFL1, CXCL12, CXCR4, DPYSL2, EFNA1, EFNA3, EFNB1, GSK3B, KRAS, NCK2, NFAT5, NFATC2, NRAS, PAK2, RAC1, RASA1, RHOA, ROBO1, ROBO2, SEMA4F, SEMA4G

Column: 41598_2020_69290_MOESM3_ESM.xlsx-LO-PCa_downregulated-B_cell_receptor_signaling_pathway
Caption: Database (MSigDB)24 and the list of DEGs detected by Ding et al. (Supplementary file **3**)  Supplementary information 3
Genes (16): AKT1, AKT2, AKT3, GRB2, GSK3B, INPPL1, KRAS, LYN, MAP2K2, NFAT5, NFATC2, NFKB1, NRAS, PRKCB, RAC1, VAV2

Column: 41598_2020_69290_MOESM3_ESM.xlsx-LO-PCa_downregulated-Fc_epsilon_RI_signaling_pathway
Caption: Database (MSigDB)24 and the list of DEGs detected by Ding et al. (Supplementary file **3**)  Supplementary information 3
Genes (15): AKT1, AKT2, AKT3, GRB2, KRAS, LYN, MAP2K2, MAPK14, NRAS, PLA2G2C, PRKCB, PRKCE, RAC1, TNF, VAV2

Column: 41598_2020_69290_MOESM3_ESM.xlsx-LO-PCa_downregulated-VEGF_signaling_pathway
Caption: Database (MSigDB)24 and the list of DEGs detected by Ding et al. (Supplementary file **3**)  Supplementary information 3
Genes (15): AKT1, AKT2, AKT3, CDC42, KRAS, MAP2K2, MAPK14, NFAT5, NFATC2, NRAS, PLA2G2C, PRKCB, RAC1, SRC, VEGFA

Column: 41598_2020_69290_MOESM3_ESM.xlsx-LO-PCa_downregulated-T_cell_receptor_signaling_pathway
Caption: Database (MSigDB)24 and the list of DEGs detected by Ding et al. (Supplementary file **3**)  Supplementary information 3
Genes (18): AKT1, AKT2, AKT3, CDC42, GRB2, GSK3B, KRAS, MAP2K2, MAP3K8, MAPK14, NCK2, NFAT5, NFATC2, NFKB1, NRAS, PAK2, RHOA, VAV2

Column: 41598_2020_69290_MOESM3_ESM.xlsx-LO-PCa_downregulated-Hepatitis_C
Caption: Database (MSigDB)24 and the list of DEGs detected by Ding et al. (Supplementary file **3**)  Supplementary information 3
Genes (18): AKT1, AKT2, AKT3, EIF3E, GRB2, GSK3B, KRAS, MAPK14, NFKB1, NRAS, PIAS4, PPP2CA, PPP2R2A, SOCS3, STAT1, TBK1, TNF, TRAF6
